Source: Rummagene, which extracts columns of genes from supplementary tables. Genes are given as human symbols even where the study used another organism, and not in the table's order.

Genes (27): TGFB2, PDX1, IGF2, MAFB, MMP14, FOXA2, TCF4, ZNF43, CALCA, TGIF1, ENO1, FOXA1, MMP7, CTLA4, COL1A1, HMGA2, CXCR2, WT1, E2F6, RUNX1, FOSL2, CXCL1, CD86, MGAT5, FCGR3B, IRAK2, BATF
Column: 12859_2019_2687_MOESM3_ESM.docx-0-Gene_that_contains_the_DNA_methylation_site_in_the_regulatory_region
Caption: from the TRANSPATH® database. Statistical significance was computed using a binomial test. Additional file **3**  An MS Office file (.docx format) that contains Table S12 and Figures S2–S8. (DOCX 1437 kb)

Genes (17): DUSP4, IL17A, ADH1B, TRIP6, NR3C1, NOS3, PYY, KLF4, HNF4G, MYC, BMP3, NR5A2, WNT2, HMGA1, CA1, NFE2L3, TCF7
Column: 12859_2019_2687_MOESM3_ESM.docx-1-AREG

Genes (19): FOSL2, FOXA1, FOXA2, HNF4G, TEAD4, MAFB, MYC, BATF, ZNF625, TGIF1, HMGA2, HMGA1, TCF4, PDX1, IRX5, E2F6, ZNF43, RUNX1, NR3C1
Column: 12859_2019_Article_2687.nxml--Ensembl; 12859_2019_2687_MOESM4_ESM.xlsx-Table_SM9-Gene_symbol_all_fpkm3_CMA_TFs_s_expr_meth0
Caption: Finally, with the set of 6 CpG markers shown in the Table **4**  Six DNA methylation markers selected for building CRC diagnostic classification function using SVM methodCALCAENO1MYCPDX1TCF7ZNF43

Genes (11): PDX1, MYC, ZNF625, ZNF43, BATF, TEAD4, RUNX1, TCF4, E2F6, HMGA1, HMGA2
Column: 12859_2019_Article_2687.nxml--TF_protein_name
Caption: Finally, with the set of 6 CpG markers shown in the Table **4**  Six DNA methylation markers selected for building CRC diagnostic classification function using SVM methodCALCAENO1MYCPDX1TCF7ZNF43

Genes (13): IL17A, IRAK2, NOS3, WT1, CTLA4, CALCA, IL11, CXCR2, CD86, DUSP4, ENO1, MYC, MMP14
Column: 12859_2019_Article_2687.nxml--Master_molecule_name
Caption: Finally, with the set of 6 CpG markers shown in the Table **4**  Six DNA methylation markers selected for building CRC diagnostic classification function using SVM methodCALCAENO1MYCPDX1TCF7ZNF43

Genes (6): MYC, TCF7, ZNF43, CALCA, PDX1, ENO1
Column: 12859_2019_Article_2687.nxml--Gene_Symbol; 12859_2019_2687_MOESM7_ESM.xlsx-CpG-Gene_Symbol; 12859_2019_2687_MOESM7_ESM.xlsx-Table_SM13-ID
Caption: Finally, with the set of 6 CpG markers shown in the Table **4**  Six DNA methylation markers selected for building CRC diagnostic classification function using SVM methodCALCAENO1MYCPDX1TCF7ZNF43

Genes (45): DUSP4, COL1A1, FOXA1, NFE2L3, TGIF1, MAFB, FCGR3B, WT1, TCF7, CXCL1, FOSL2, CD86, BATF, CA1, PDX1, NOS3, CALCA, IRAK2, AREG, TGFB2, ADH1B, HNF4G, CTLA4, WNT2, MMP14, PYY, HMGA2, TRIP6, MMP7, NR5A2, MGAT5, E2F6, FOXA2, NR3C1, ZNF43, TCF4, MYC, ENO1, IL17A, IGF2, KLF4, RUNX1, CXCR2, HMGA1, BMP3
Column: 12859_2019_2687_MOESM1_ESM.docx-2-Gene_whose_expression_correlate_with_the_DNA_methylation_at_CpG_locus
Caption: without cancer diseases (patients who had colonoscopy for the diagnosis of inflammatory colon diseases, **1**)  The MS Office file (.docx format) that gives additional explanations of the methods and contains Table S1, Table S2 and Figure S1. (DOCX 113 kb)

Genes (97): FCGR3B, BMP7, IGF2, INHBA, IL11, GRB7, IL1RAP, CALCA, FKBP4, ADAM12, COL4A2, CIT, RTKN, IL17A, BAIAP2, NPHP1, RAD18, NOX4, AGRN, IRAK2, ZNRF3, COL4A1, TNC, CHRM3, CSF2, NOS3, NTMT1, SH2D2A, MME, MAP4K4, IGFBP2, TWIST1, COL1A2, MMP14, EIF3E, TNFRSF6B, EPHB1, SOD2, DUSP4, TNFRSF10B, NOS2, AMH, AREG, OLR1, SPRR2A, NOD2, MET, FPR1, TRIP6, MMP13, GSTP1, COL1A1, ENO1, TRAF5, PTMA, HMGA2, CLDN2, THY1, CENPN, IL6, UBE2O, MYC, SERPINA1, HSP90AB1, RUNX1, MSH2, SHB, NEU1, TFAP2A, WT1, ANGPT2, LYN, KAT2A, MGAT5, CXCR2, EPHA2, EDNRA, WNT2, THBS2, ETV4, BMP4, CLDN1, YAP1, SHH, TP73, IL23A, GNA15, PKM, CTLA4, S100P, MAP3K20, ISG15, ODC1, UBE2L6, EDARADD, TNFSF11, SAE1
Column: 12859_2019_2687_MOESM5_ESM.xlsx-Table_SM10-gene_short_name
Caption: the algorithm. We used all genes that demonstrated significant up-regulation (LogFC> 1.0 adj.p-value < 0.0**5**)  Table S10. The list of 273 potential master-regulators (representing 97 genes - several isoforms of the same protein were considered as independent potential master-regulators by the algorithm) that may control activity of 19 TFs. (XLSX 101 kb)

Genes (18): CALCA, WNT2, TNFSF11, S100P, TFAP2A, EDNRA, KY, C9orf50, NOD2, CTLA4, THY1, BMP4, IL17A, CLDN1, GSTP1, MME, TWIST1, MMP13
Column: 12859_2019_2687_MOESM5_ESM.xlsx-Table_SM10-cluster

Genes (47): WT1, TCF4, MYC, HMGA2, CA1, TRIP6, NR3C1, IL11, PYY, IGF2, BATF, COL1A1, IL17A, ADH1B, MAFB, HNF4G, TCF7, DUSP4, HMGA1, CALCA, CTLA4, AREG, NFE2L3, BMP3, FOXA2, TEAD4, ZNF43, NOS3, PDX1, FOSL2, MGAT5, CD86, KLF4, ENO1, RUNX1, MMP14, NR5A2, E2F6, FCGR3B, MMP7, TGIF1, TGFB2, CXCL1, IRAK2, WNT2, FOXA1, CXCR2
Column: 12859_2019_2687_MOESM6_ESM.xlsx-Table_SM11-Unnamed_1
Caption: correlations between them allowed us to reveal clusters of mutually correlated markers. (Additional file **6**)  Table S11. Table of pairwise Pearson correlations between CpG methylation values of pre-selected markers. (XLSX 63 kb)

Genes (583): LYAR, MYC, HKDC1, SLCO1B3, BACE2, NOP56, SACK1D, NDE1, RPS21, IFITM2, PUS1, TFAP2A, PTGS2, BMP7, FJX1, SOX9, CDK4, MUC5AC, CCDC86, FAM241B, PPBP, HOMER1, COL7A1, KRT23, EFNA3, RUBCNL, E2F5, CDC6, GPR143, STRA6, SKA3, DMBT1, SLC4A11, LRRC8E, OSM, PLEKHG4, DNAAF11, CEBPB, GRHL3, ZNF121, PMEPA1, FBXO41, ANXA3, CGREF1, PITX2, LIF, SMOX, PMAIP1, MTHFD1L, UBE2S, IL11, CDCA3, RRP1, ZNF695, MSLN, PKMYT1, RCN1, NLE1, DGAT2, IMPDH1, CADPS, JAG2, PFDN4, CIMIP2C, PRR36, NOS3, ZC3H12A, KRT80, SLC7A11, XPO5, NT5DC2, GTF2IRD1, E2F1, PI3, FOSL1, SORD, SCD, MROH6, NELFCD, CCNO, TNFSF9, CEMIP, FAP, RFC3, CDT1, ZSWIM4, SLC6A6, ADGRG1, DUSP2, SFTA2, PYCR1, EXOSC5, DUSP4, SALL4, GAD1, NUF2, ALDH4A1, SLC39A10, RNF43, CPNE7, NEK2, SAXO5, SAA1, NMU, NECTIN4, PHF19, BRIX1, KLK11, TIMP1, SPNS2, MACC1, RRP9, HS6ST2, DCAF13, POU5F1B, PLEKHN1, NOTUM, SEC14L2, IL1RN, ETV4, CD44, SLCO4A1, AGT, MEX3A, UTP14A, DEFA5, CCNF, KIF2C, PTGES, CHI3L1, WDR72, PABPC1L, OLFM4, PUS7, OTX1, HTR1D, PDZK1IP1, NKRF, CBX4, RRP12, CST2, NANOS3, TNS4, SHH, SOX4, GRIN2D, PALD1, KIF18B, SERPINB5, TRIM29, GDF15, HES6, MCM2, BUB1, S100A9, HSPH1, TREM1, FABP6, RUVBL1, PPAT, PRSS1, S100P, REG1A, BICD1, TGIF2, SULF1, CCNB1, ALDOB, TG, WDR62, S100A8, SP5, PDCD2L, PLAU, AEN, RNF183, ANKRD13B, ADAMTS4, UNC93A, SNAI1, TRPM2, NOB1, TRAF5, SHROOM4, CYP2S1, CBFB, CCNI2, LOXL2, CPXM1, PLS3, IFI6, CFAP92, CXCL2, FGFRL1, NOS2, AXIN2, C2, REEP6, EVA1A, AHCY, MMP1, ANGPT2, HILPDA, MSX2, COL1A1, CLDN2, TLX1, DCUN1D5, STX1A, WNT5A, ZNF503, TEAD4, HELZ2, CFB, MORC4, CEP55, UBD, TRIB3, SRMS, AMH, G0S2, ZNF239, CTHRC1, ANLN, CBX8, ITGA2, CPNE1, CFI, ASPHD1, BYSL, GZMB, IGFL4, PAFAH1B3, PHGDH, SLC12A2, CYP4X1, TCOF1, NOP2, SLC27A5, THBS2, FCGR3B, ASIC1, GRB7, CIBAR1, AJUBA, ESM1, TTYH3, DPEP1, H2AC25, CEL, ARID3A, HAPLN3, NAP1L1, LY6G6D, S100A2, MZT1, TOP2A, XPOT, CAD, GTF3A, IFITM3, IQGAP3, SNTB1, MYOM3, ZIC2, S100A11, MFAP2, CYP2W1, SLC5A6, ZDHHC9, FXYD5, TSPAN5, WDR43, TBC1D16, CDKN2A, CCL24, CELSR1, TNFRSF6B, SP6, EPSTI1, PACC1, ORC6, CKMT2, SLC7A5, PLAAT3, CITED4, SLC28A3, TMEM97, TOP1MT, CDCA7, DIO2, PROX1, MMP11, LY6E, GRAMD1A, MRGBP, CCDC78, BGN, CNN2, TMEM63A, SHMT2, C4BPB, TCN1, COL8A1, MAD2L1, PACSIN3, KRT17, CXCL5, PKP1, SLC6A20, ADAMTS12, PPA1, LIPG, CA9, HAGHL, MMP7, ASCL2, RTEL1, SH3TC2, NFE2L3, CCDC85B, TRIP13, PDX1, DSCC1, APLN, LARGE2, RHBDF2, IQANK1, MSX1, EIF3B, DDIT4, ATG9B, CENPF, CST1, ZNRF3, CSE1L, STC1, MYEOV, FUT1, IFITM1, IER3, VWA2, IL23A, QPCT, CCNP, ENC1, FOXQ1, GRINA, TMEM158, KPNA2, VEGFA, CXCL3, FERMT1, NUDCD1, RRS1, EVPL, MAPK15, ZBTB12, SULT1C2, SELE, HJURP, GDPD5, CHPF, REG3A, KLK6, OLFML2B, XKRX, IL1B, KRT7, MMP10, AREG, NOLC1, NPM3, ECT2, SRPX2, LPCAT1, PDRG1, ACSL6, FAM3B, RAE1, RUNX1, CCL20, DKC1, GPSM2, FEZF1, TBX3, UTP4, SPINDOC, GALNT6, BMAL2, GPT2, IFT56, CRIPTO, LGR5, MYBL2, KIF4A, RHPN1, TROAP, COL12A1, PSAT1, WNT2, DUSP10, KLHL35, PTRH1, RAB36, RPP40, IER5L, CDCA5, CST4, DDX21, THY1, SLC35D3, TGIF1, SRM, IRAK2, PTP4A3, MET, EPHB3, FADS2, SERPINH1, C2CD4A, DBNDD1, CSF3, NKD2, FASN, SLC29A1, TACSTD2, PDPN, CKAP2, SAA2, HMGA1, CCND1, ZC3HAV1L, KLK12, PLEKHS1, AGRN, MMP3, CXCL1, BHLHE40, GRHL1, GABRP, INHBA, STRIP2, HSPD1, ABCC1, NOP58, MELTF, POLR1G, XRCC2, UNC5CL, TMPRSS13, RSL1D1, ECE2, CLDN1, PHLDA1, CKS2, CXCL10, NPSR1, ATAD2, C2CD4B, SLC22A3, JADE3, TNFRSF12A, TCFL5, SLC13A3, ATP11A, COL4A1, CBX2, DIAPH3, CELSR3, CFAP20DC, SPTBN2, FOXM1, DUOXA2, TPD52L1, RGS16, STC2, TMPRSS3, ATP6V1C2, SPP1, TNFSF15, EPHX4, EIF5A2, PSPH, LDLRAD3, ADAM12, CXCL8, TFAP4, KIAA1549, EDAR, SPARC, CDC25B, SLC11A1, AZGP1, ADISSP, TGFBI, MKI67, LCN2, EIF2S2, SERPINE1, LHFPL7, PRR11, SMKR1, RECQL4, NME1, MIF, SULT2B1, CEP72, EGFL6, CCN4, AUNIP, CMSS1, CD55, CARD14, MDFI, PRR7, COL11A1, REG1B, ERP27, SLC7A1, LEMD1, COL10A1, MME, TOMM34, TMEM132A, PGGHG, VSNL1, CTPS1, TUBB3, HSP90AB1, ASB9, SAPCD2, UBE2C, PAH, AURKA, PCSK9, CXCL6, FGGY, HOXB8, SIM2, CXCL11, SEC16B, TPX2, RRM2, RPL36A, PPM1H, CDH3, EPHB4, LRP8, RIPK2, LEF1, PRSS22, ODAM, IL6, NPM1, DUOX2, PLXNA1, NKD1, KIF20A, DEFA6, MLXIPL, JPH1, KRT6B, SOX12, CENPN, PAQR4, FCGR3A, KLK10, NEBL, TCF7, TESC, CDK1, NMB, RNASEH2A, RPL22L1, ACAN, PLAGL2, GINS1, FAM89A, F2RL2, FKBP10, EREG, KLK8
Column: 12859_2019_2687_MOESM2_ESM.xlsx-Table_SM3-Unnamed_2
Caption: Cancer samples versus Control samples. Limma calculated the LogFC (the logarithm to the base **2**)  The MS Excel file that contains Tables S3-S8. (XLSX 507 kb)

Genes (294): FER1L6, SI, SFRP2, CNTFR, MT1G, AKAP19, MT1M, SLC26A2, CXCL12, CNN1, IGLL5, GNG7, CLDN23, RCAN2, CLDN8, NHERF4, HMGCS2, NXPE4, SCGB2A1, PLAC9, SULT1A1, SST, SULT1A2, MYOT, CLEC3B, TTLL6, SLC60A1, TP53INP2, CFD, BRINP3, TMEM100, BMP5, CCN5, DES, REP15, NR1H4, CHGB, HMCN2, VSTM2A, AHCYL2, FHL1, ARL14, B3GNT7, CAPN13, SLC4A4, LGI4, CHRDL1, EDN3, MT1H, USP2, TUBAL3, MS4A8, ALPI, PCK1, MEP1A, NRXN1, FEV, EDIL3, PI16, ADAMDEC1, SOX10, BTNL3, CD36, MAMDC2, ADTRP, SLC51A, PLAAT2, ZG16, HEPACAM2, GLP2R, TNFRSF13B, LMOD1, ITLN2, LIFR, TMEM171, CA12, LGALS2, GUCA2B, ENTPD5, CHST5, PTGDR2, TSPAN7, ISX, PTN, CEACAM7, UGT2B15, NR5A2, VSIG2, GPT, GPX3, GDPD2, SLC13A2, GCNT2, RNF152, PRPH, GPR15, P2RX1, ANPEP, SPIB, STMN2, TMIGD1, SECTM1, MAOA, CA7, CHAD, TPSG1, JCHAIN, BCHE, ADH1B, PLAC8, SLC30A10, BCAS1, SLC51B, SLC25A34, HSPB6, CHGA, SYNPO2, LGALS4, UCHL1, CILP, MALL, SMIM5, ECRG4, SCNN1B, TNFRSF17, PRIMA1, PHGR1, SCARA5, GREM2, PTGDR, PDE9A, IL6R, MFAP4, RERGL, PGM5, PLCD1, CA1, URAD, MUC12, VIP, SLC9A2, OGN, SRPX, OTOP2, TMEM253, AMPD1, LILRB5, B4GALNT2, UGT2B17, SCN7A, CADM3, TNXB, UGT2A3, MAL, SLC26A3, ADH1A, GUCA2A, SDCBP2, DISP2, CCL21, CA2, NR3C2, KLF4, F13A1, BMP3, ABCG2, MT1E, PLA2G10, FGL2, MT1F, PIGR, FXYD1, CDHR5, HSD17B2, GCG, GCNT3, CES2, ENTPD8, SCG2, COXFA4L3, MOGAT2, TMEM37, PDK4, SNCG, CD79A, TMEM82, CP, SELENOP, SCIN, CA4, TMEM72, BEST2, CLCA1, ADAM33, TMT1A, SFRP1, HHLA2, KRT20, ABI3BP, BTNL8, SMPDL3A, DHRS9, FABP2, CALB2, SCGN, GSTA1, SLC16A9, FABP4, LDHD, ITLN1, NXPE1, LPAR1, PYY, CCL13, NPY1R, MFAP5, ACTG2, CCL8, EYA2, C7, AKR1B10, CHP2, SELENBP1, EPB41L3, IL1R2, SLC6A19, HPGD, CDKN2B, FABP1, CTSG, TMEM236, CWH43, HSD11B2, AQP8, TSPAN1, MS4A12, CD177, SGK1, ABCA8, MEP1B, GPR15LG, TPH1, FRMD1, CCL19, B3GALT5, LRRC19, SEMA6D, FAM107A, MATN2, B3GNT6, CLCA4, NEU4, LRRN2, ADCY5, C16orf89, RGMA, CPM, PADI2, ITM2C, WSCD1, MYH11, SCNN1G, PCSK1N, RDH5, PKIB, LAMA1, TMEM220, SPINK2, ATP1A2, BEST4, NEURL1, ZBTB7C, HRCT1, ACKR1, CIDEC, ANGPTL1, DNASE1L3, SULT1B1, ARHGAP44, PLP1, GPAT3, UGT1A10, SLC17A4, ASPG, UGT1A8, SH2D6, DPT, ST6GALNAC6, TRPM6, LYVE1, CLEC10A, C11orf86, RSPO2, INSL5
Column: 12859_2019_2687_MOESM2_ESM.xlsx-Table_SM4-Unnamed_2
Caption: Cancer samples versus Control samples. Limma calculated the LogFC (the logarithm to the base **2**)  The MS Excel file that contains Tables S3-S8. (XLSX 507 kb)

Genes (56): AKR1B1, PDX1, VPS35L, VSTM2A, KCNA3, KCNG1, CYP2B6, DMRTA1, LRRIQ4, HENMT1, GSTM2, NOD2, TRPM4, SLC43A3, HKDC1, MOCOS, CPEB1, FBLIM1, IPO7, NPY, TGFBI, PDGFRA, HPSE2, SORCS1, ZNF625, JAM2, PMEPA1, ZNF606, UNC5C, S100P, FOXF1, CLIP4, UNC5CL, SLIT3, ANO5, PKNOX2, AZGP1, EDIL3, GSTP1, CNRIP1, CNTN1, STK33, CHL1, ZNF528, ZNF43, MAL, ZNF793, APBB1, ZNF134, CBLN2, LIFR, CLDN1, ZNF415, CHFR, CCNI2, ZNF518B
Column: 12859_2019_2687_MOESM2_ESM.xlsx-Table_SM5-Unnamed_3
Caption: Cancer samples versus Control samples. Limma calculated the LogFC (the logarithm to the base **2**)  The MS Excel file that contains Tables S3-S8. (XLSX 507 kb)

Genes (154): GRIN2D, CARD14, LACTB2, PKNOX2, GSTP1, ITGA8, NLGN4X, ATP11A, TEAD4, HENMT1, HOXB6, OAS2, AREG, PCDHGC3, RNF150, VPS35L, LPIN1, BZW2, HDGFL3, TRPM4, IFITM1, CCNI2, ZNF518B, VSTM2A, TBC1D31, PLEKHS1, SH3TC2, GPT2, RNASEH2A, CBLN2, YAE1, ADGRL3, PDGFRA, CIT, ZSCAN18, TNS4, AKR1B1, S100P, OLFM4, IMMP2L, ARMC2, IGFBP2, RPP25, STK33, RNF114, CYP2B6, KCNA3, KCNG1, RANBP17, CFAP263, PSMB9, GSTM2, TTI1, UNC5CL, ANO5, UTP14A, TM9SF4, PMEPA1, FERMT1, CNTN4, ZNF528, PKM, PIPOX, GPSM2, TGFBI, ADHFE1, ZCCHC24, UNC5C, IL23A, ZNF606, CHST4, TNFRSF10B, GFRA1, NOD2, NR5A2, SLC7A5, PALD1, ZNF134, AJUBA, SLC2A8, APBB1, RTKN, LIFR, SEMA6D, MAGEH1, CLIP4, LY6G6D, TUB, SEMA3D, ZNF439, ZNF200, ENO1, ZNF43, RNF43, IRF4, MYC, C2, CHFR, CLDN1, KLF7, EBPL, CXCL3, DCLK1, IRAK2, FBLIM1, HKDC1, IRS2, ZNF415, MAL, EDIL3, TNRC18, GNPDA1, HPSE2, AZGP1, JAM2, NFE2L3, CNTN1, NMRAL1, SLIT3, DLGAP4, SFRP1, SPART, NPY, GNAO1, BST2, IL20RA, CPAP, RBBP8NL, NOVA1, SORCS1, MOCOS, CHL1, PERP, CDIP1, MEST, NEBL, PDX1, TACSTD2, ZNF625, CPEB1, ZFAND1, IPO7, DAAM2, C2CD4A, CNRIP1, CLDN12, LRRIQ4, DMRTA1, CMTM7, UBE2L6, TLDC2, S100A11, SLC43A3, GNG4
Column: 12859_2019_2687_MOESM2_ESM.xlsx-Table_SM5-Unnamed_4; 12859_2019_2687_MOESM2_ESM.xlsx-Table_SM5-Unnamed_5
Caption: Cancer samples versus Control samples. Limma calculated the LogFC (the logarithm to the base **2**)  The MS Excel file that contains Tables S3-S8. (XLSX 507 kb)

Genes (18): GATA2, ANKRD13B, MDFI, SCN7A, ATP11A, SETBP1, C9orf50, EFCC1, DMRTA2, SYNPO, IGF2BP3, CELSR3, TNXB, SCARA5, BMP6, FEZF1, TLX1, GRIN2D
Column: 12859_2019_2687_MOESM2_ESM.xlsx-Table_SM6-Unnamed_3
Caption: Cancer samples versus Control samples. Limma calculated the LogFC (the logarithm to the base **2**)  The MS Excel file that contains Tables S3-S8. (XLSX 507 kb)

Genes (148): KCNG1, DPP10, RELL1, LRRN2, ADHFE1, RRS1, OTX1, UNC5C, UST, NCAM1, ADAMTSL1, RIMKLB, CD1D, EDN3, NTMT1, KLF4, PLAC9, PLCL2, MYOT, DPYD, TMEM171, CADM3, EPHA4, AKR1B15, SEMA6D, CNRIP1, MDFI, RXRG, FEZF1, EYA2, CLIP4, SCNN1G, GHR, TMEM273, PTPRS, MUSK, SCGN, PDE7B, DACT3, CBFA2T3, PCSK5, C1QTNF7, WSCD1, EML1, GLP2R, TMPRSS2, DCLK1, A2M, CCN6, DAAM2, DOCK2, LSP1, ENTREP2, SGK1, GRM8, SCARA5, GNG2, SLC9A2, ANK2, LY9, STOX2, GCNT2, NSG2, NR3C1, SVOPL, CNTN3, CELSR3, AKAP12, SORCS1, SYNPO, LIFR, ZEB2, DPF3, NRXN1, SCN9A, JAM2, URAD, THRB, KCNMA1, CPQ, ATP1A2, PDZD4, GULP1, CFHR1, PCSK2, DMRTA2, GFI1, DHRS9, SLC4A4, BMP6, CHRDL1, FMN2, UBE2E2, FAM135B, TNXB, PDE1A, MUC16, NDN, CPT1A, HLA-DOA, HDAC9, ATP11A, ZG16, IGF2BP3, AMH, ASPG, PCDHGC3, PRKAR2B, CFAP92, SETBP1, ENPP6, ANKRD13B, FER1L6, TNS1, MALL, SYNPO2, TRHDE, KIAA0513, PKIB, GNG7, GAS7, TFAP2A, PAX9, SCN7A, PDE3A, TMOD1, MYH11, RAMP1, VAV1, TRANK1, JPH2, TLX1, AFF3, SLC38A4, GAP43, GRIN2D, NOVA1, ADGRL3, BMP2, CNTN4, SLIT2, SFRP1, FXYD1, PRIMA1, FOXP2, SYNE3, TUB, SLC43A1
Column: 12859_2019_2687_MOESM2_ESM.xlsx-Table_SM6-Unnamed_4; 12859_2019_2687_MOESM2_ESM.xlsx-Table_SM6-Unnamed_5
Caption: Cancer samples versus Control samples. Limma calculated the LogFC (the logarithm to the base **2**)  The MS Excel file that contains Tables S3-S8. (XLSX 507 kb)

Genes (70): HMGA2, ONECUT2, PDX1, ONECUT1, FOXD2, TWIST1, FOXA3, TFAP2A, ALX4, FOXJ1, PBX1, PITX1, MYC, ZNF625, ZNF43, TEAD4, CBFB, TGIF1, DLX6, SOX9, MEF2D, HOXA2, TEF, HOXD8, MAFB, FOSL2, MEF2A, NR5A2, NFIC, FOXD3, SOX14, RUNX1, MEF2C, TAL1, SIX1, HNF4G, CLOCK, FOXH1, CUX1, TFAP2C, RUNX2, MAF, TCF4, MSX1, CDX1, HNF4A, HMGA1, FOXF1, PRRX1, RFX3, HOXA6, HOXA3, RUNX3, E2F6, NR2F2, ZNF511, DMRTA1, MAX, BATF, IRX3, NR2F1, FOXA1, FOXF2, ETV7, CDX2, DLX2, NR3C1, HOXB13, IRX5, FOXA2
Column: 12859_2019_2687_MOESM4_ESM.xlsx-Table_SM9-ID
Caption: the obtained PWMs in the results of all these enrichment analyses (see, Additional file **4**)  Table S9. List of 71 genes encoding TFs linked to PWMs that were found overrepresented in the genomic regions around CpGs whose methylation was negatively of positively correlated with gene expression. These TF genes were identified independently by three independent algorithms: by classical CMA analysis (of NEG and POS sets versus control), by CMAcorrel as well as by F-Match of enriched single PWMs. (XLSX 76 kb)

Genes (71): RUNX1, FOXA1, HOXA2, ONECUT1, HOXD8, HMGA2, FOXH1, HNF4A, HOXA6, PRRX1, FOXF2, TEF, PBX1, FOXJ1, PITX1, MEF2C, NR2F2, MEF2B, CDX2, IRX3, MEF2A, SOX9, ONECUT2, CUX1, ZNF625, CBFB, PDX1, ZNF511, IRX5, HMGA1, NR3C1, TFAP2C, FOXA2, HOXA3, ZNF43, FOXD3, CDX1, TAL1, ETV7, RUNX3, NR5A2, FOSL2, SIX1, TGIF1, E2F6, TWIST1, TFAP2A, ALX4, TEAD4, DLX6, FOXF1, MAF, NR2F1, CLOCK, NFIC, HNF4G, TCF4, BATF, MAFB, FOXA3, RFX3, MSX1, MYC, FOXD2, HOXB13, MAX, RUNX2, DMRTA1, MEF2D, DLX2, SOX14
Column: 12859_2019_2687_MOESM4_ESM.xlsx-Table_SM9-Gene_symbol

Genes (18): HMGA1, NR2F1, FOSL2, NR3C1, RUNX2, FOXA3, HNF4G, ZNF625, FOXA2, E2F6, CBFB, TGIF1, ZNF43, RUNX1, RUNX3, HNF4A, FOXA1, NR2F2
Column: 12859_2019_2687_MOESM4_ESM.xlsx-Table_SM9-Gene_symbol_Model_TFs_annotated

Genes (15): HNF4A, NR2F2, FOXA3, HMGA2, HMGA1, TCF4, FOXA1, MAFB, HNF4G, TAL1, NR3C1, BATF, IRX5, FOXA2, NR2F1
Column: 12859_2019_2687_MOESM4_ESM.xlsx-Table_SM9-Gene_symbol_Model_TFs_annotated_1

Paper: PMC6471696
